Paper: PMC9953473
Gene lists read by software from the paper's tables and supplementary files (Rummagene). Names were converted to human gene symbols, whatever the organism studied; row order is not kept.

Column: biomolecules-13-00265.nxml--Genes
Caption: PowerUpTM SYBR Green Master Mix (Applied Biosystems, Waltham, MA, USA) with the appropriate primers (**Table 1**)  Primer sequence used in quantitative real-time PCRRNU6TBPGAPDHuc.147LRBATEAD4
Genes (4): GAPDH, LRBA, TEAD4, TBP
